Gene lists read by software from the paper's tables and supplementary files (Rummagene). Names were converted to human gene symbols, whatever the organism studied; row order is not kept.

Genes (6): SOX4, ENO2, AR, PCK2, ACTB, SYP
Column: 13062_2024_500_MOESM2_ESM.xlsx-Table_S1-Table_S1_qPCR_primers

Genes (15): CSPG4, BGN, CHST6, HAS3, CSPG5, FUT1, PC, CSGALNACT1, PCK2, B3GNT3, SDC2, NUP35, RANBP2, CHST2, GYG2
Column: 13062_2024_500_MOESM2_ESM.xlsx-Table_S4-Table_S4_Differencial_expression_carbohydrate_metabolism_related_genes_in_RNA-seq

Paper: PMC11251300
